Paper: PMC10970362
Source: Rummagene, which extracts columns of genes from supplementary tables. Genes are given as human symbols even where the study used another organism, and not in the table's order.

Column: ijms-25-03381.nxml-Table_1-Gene
Genes (9): CD274, CDH1, CDH11, CDKN2A, IGFBP7, KAT2B, LAMA4, MLH1, PDCD1LG2
